Gene lists read by software from the paper's tables and supplementary files (Rummagene). Names were converted to human gene symbols, whatever the organism studied; row order is not kept.

Genes (21): BRCA2, FBXW7, PDGFRA, MLH1, KRAS, ALK, BRAF, MET, EP300, FGFR1, PIK3CA, NF1, NRAS, IDH1, APC, FLT3, NOTCH1, PMS2, ARID1A, NF2, EGFR
Column: v1.xml-Table_1-Gene

Paper: PMC4481190
